Paper: PMC10980521
Source: Rummagene, which extracts columns of genes from supplementary tables. Genes are given as human symbols even where the study used another organism, and not in the table's order.

Column: msae058_supplementary_data.pdf-12-CCSER1
Genes (9): ANTXR2, BMPR1B, CCSER1, DAPP1, FRAS1, PDLIM5, SMARCAD1, TMEM128, UNC5C

Column: msae058_supplementary_data.pdf-42-Gene_symbol
Genes (24): ADAM28, ALOX15, CAPN3, CRB2, CSF2RB, ECEL1, GPNMB, HOXA10, ITGAM, MARCHF1, NAV3, NCF2, NPL, NYAP2, PLCB2, RAI14, RTN4RL2, SCIN, SLC11A1, SLC37A2, SPAG7, STAR, SYK, VNN1

Column: msae058_supplementary_data.pdf-43-MSR1
Genes (32): ADM, ARL4C, BFSP1, BIN2, CDCA8, CLK3, CNOT3, CPT1C, DOCK2, ECSCR, ETV6, FERMT3, FOLR3, GALNT18, GNA15, GRIN2D, GSTP1, IHH, IL32, KRT19, MLXIPL, NCF1, PLXNC1, PRDX5, PTPN6, RGL1, SCN5A, SMTN, TGFBI, TK1, TMEM150B, VAV1

Column: msae058_supplementary_data.pdf-47-gene
Genes (15): CENPE, CENPF, CIT, DIAPH3, ECT2, GPC5, HS6ST2, IGSF11, KIF23, KIF4A, MIS18BP1, NDC80, TOP2A, TPX2, TRHDE

Column: msae058_supplementary_data.pdf-49-Gene_ID
Genes (20): ADAMTSL1, ANO6, BMPR1B, BMX, BRINP3, DGKB, DLC1, DLG2, FBXL7, IGF1, LRP1B, LTBP1, MGAT4C, MITF, NAALADL2, PCDH7, PLXDC2, PRKG1, ROBO2, SGCD
